Paper: PMC7576514
Gene lists read by software from the paper's tables and supplementary files (Rummagene). Names were converted to human gene symbols, whatever the organism studied; row order is not kept.

Column: mmc1.docx-0-Table_S1_Correlation_between_biomarker_and_storage_time
Caption: Supplementary material
Genes (7): DUT POLH RRM1 RRM2 RRM2B TYMP TYMS
